Paper: PMC12097107
Gene lists read by software from the paper's tables and supplementary files (Rummagene). Names were converted to human gene symbols, whatever the organism studied; row order is not kept.

Column: ADVS-12-2416323-s001.xlsx-SE-GeneID
Genes (808): PACC1, TMEM181, SLC66A2, CSE1L, KNTC1, TRIM27, TRIM26, DTYMK, PPP2R3C, BCLAF1, TBC1D14, EXOG, RALY, DHRS11, ABCC2, RALGAPA1, TLE2, MTBP, LRR1, TRAPPC6B, CCDC150, B4GALT4, SLC4A11, FAM185A, LEPR, SAFB, SLC35D4, TGIF1, ZNF268, MRM2, VPS54, EHBP1L1, LONRF3, TBC1D31, CLTB, STK36, RPAIN, UBXN11, HMGN2, BCAT2, HEATR5B, DDX46, SF3B1, ABI1, TRIP4, HACD1, HAUS8, EIF2B3, THTPA, CEP57, PRMT2, WDR19, NAT10, GBF1, TOMM34, GPATCH8, LYPLA1, HM13, RPS6KA1, PGAP1, MITD1, SCAF11, DDX17, ZMYM1, ACTB, VEGFA, SF1, SEMA4D, C12orf56, UIMC1, KIAA1191, HMBS, GCAT, CCDC14, PHKA2, PRPF39, VRK1, TTL, RBM25, SGO1, HNRNPH3, EZH2, RFC5, HECTD1, RECQL5, NCAPG2, GABRD, ATF7, LIAS, USF1, TAF8, ACOT9, ATXN2L, DCAF8, RHBDD1, CCDC125, CHTF18, SLC38A9, STX16, THOC5, HSDL2, IL6R, TELO2, MRC2, ZNF426, HNRNPH1, ATP2B4, LTBP4, ZNF160, TFCP2, PRDM8, ENC1, SMO, SPTLC1, PRMT3, RBM10, NT5C2, NDUFB6, QTGAL, FAM219B, ATG4A, C1orf35, POLR2D, RAD51D, ERRFI1, GCDH, RALGPS1, RCC1, C22orf39, ALG11, ACOX1, SPATS2L, SEZ6L2, DBR1, EDC3, PPIL2, NEDD1, SLC45A1, CD320, EP300, PARPBP, RNASET2, UBE2Q2, RDX, TRMT2B, TMEM53, RBL1, TMCC1, WNK1, ABHD14A, CDKAL1, SELENOF, ZNF3, SLC12A2, RPRD2, COPS8, B4GALT3, SIRAL1, MDP1, BCS1L, FGF1, IQCB1, RNF13, PDE10A, LRPPRC, DENND5A, NDUFV1, CCNDBP1, TCF25, DONSON, C19orf12, SMG7, ESPL1, TUBB6, AKR7A2, BRPF1, SNRNP70, LUC7L3, RHOBTB3, USP40, PEAK1, ZNF202, CNOT10, OPN3, TMED4, TMEM14B, PXN, SMC1A, SAMD4B, PTBP1, PIEZO1, TNK2, NISCH, CPNE7, SLC37A3, HAUS4, PPP4R3B, ANKRD10, TNPO2, TOP6BL, STAU1, DHX9, DDX19B, TM9SF1, CNOT1, FOXRED1, PCSK6, DNAJB6, RITA1, TSR1, MTHFD2L, RAD17, AMMECR1L, FBH1, CHTF8, TXNL4A, ZNF267, SPAG1, SNX16, FIGNL1, RBBP9, ST6GALNAC4, PTCD3, PSME3IP1, DDR2, NOL8, NAA16, HACL1, FANCI, SENP6, STX3, PDIA5, TRPT1, ELMO2, TRAPPC2L, MDN1, INTS11, MRPS6, NECAP2, ATAD2B, ZNF146, SPAST, DNMT3A, USP28, SDCBP, SRRM1, REPIN1, UBA2, CCNL2, ZNF559-ZNF177, SRSF11, BZW2, ANAPC16, CUTC, CDCA7L, EEF1D, CCNB1, TMEM141, ARHGEF9, RNF8, IRF3, RNF181, SPIRE2, CDC123, COL18A1, NEDD4, NPM3, CHAC2, GEMIN7, PCNP, SEMA3A, RACGAP1, CTNNA1, PLEKHN1, NASP, FAR2, AKAP11, NUP85, KMT5A, SMN2, UHRF2, ZNF655, SNX24, ASCC1, USP25, CHRAC1, NAP1L4, TRA2B, ZNF562, NPHP3, MTRR, METTL22, ZNF687, POLG, EIF4A2, MCM3, SLCO4A1, TIAL1, RELL2, IFIT2, DTX3, STAT6, ATP6V0B, FOXN3, PDSS2, NCSTN, RAD51AP1, INO80E, SPG7, RAD51, TRAPPC2, HDAC4, TSLIG1, ZFR, OXCT1, ITPA, SLC39A9, SCAF1, NKAIN1, HDAC6, RBPJ, ATP13A3, TMEM63A, LDAF1, FOSL1, SUMF2, BRIP1, ARHGEF12, HEXA, RNF14, UNK, KHK, PMM2, FANCL, MATR3, RELCH, SNX15, POLL, HBS1L, TONSL, NOP58, RBM3, MYPN, AMD1, ZNHIT1, DDX50, ZNF480, ZNF654, RPP30, PPP1R12C, ANAPC7, RLF, PPP2R1B, RPS6KC1, ACACA, SEC31A, CARNMT1, LMO7, ALDH4A1, COPZ2, ST3GAL3, GGA3, INTS8, NAA20, RCOR3, FIS1, CEP192, TBCE, FUBP3, SETD4, EDEM2, ANXA2, B4GALNT4, NOC4L, SLC25A40, PMPCB, TENT4A, REXO5, ZNF692, SREK1, SRSF1, LRP8, TRIM65, CAP2, ANKRD42, BBLN, PHLDB3, PSMG4, DHX40, ZC3H18, PEX1, FAHD2B, CDC16, MRRF, ANGPTL4, OSBPL1A, ACAA1, HDLBP, PHF5A, SLC25A38, BRD2, RBM23, AMACR, KPNA1, DYRK2, PSMA1, UBXN8, THAP1, RMND1, BCAR1, PTP4A2, ADD1, SLC25A36, LRRC37B, STIM2, ZDHHC16, CDK5RAP1, MECP2, DROSHA, LRRC40, PFDN5, ZNF26, ST7L, IQGAP3, CCDC28B, ARL16, SP110, ARAP3, KLHDC4, SUPT16H, VMP1, PPP1R18, KRABD3, ZNF217, CACYBP, FLOT1, ZMIZ1, SUCO, ACIN1, ABI2, DNAJB14, ZDHHC11, AMPD2, GRB10, TROAP, NAPA, INTS14, KLHL7, PLXNB2, DPH7, ARID4A, MARCHF7, PPIP5K2, SFXN2, PHF14, YIPF3, ZKSCAN5, SRSF6, PITPNA, COPB2, RAB28, CSNK1E, ETHE1, USP34, ACAP3, CRAT, NT5C3B, GID8, USP13, CACNG7, KLHL8, ZNG1B, BLOC1S6, KIF20A, POLG2, COA1, MIS18BP1, SLC35F2, SRSF2, NADK, DDX5, SCLT1, RALGAPA2, AP1G2, SLC33A1, FXR1, CENPH, TMEM69, SEMA3C, ATR, SPRED2, UBR7, WDR7, TTC31, CCDC77, MED15, ENOSF1, DBF4, WIZ, ZNF7, ING4, CEP63, DDB2, MTCP1, STYXL1, DPY19L3, FBXW9, VHL, FKBP10, MRPL55, SLC25A10, PKD1, ANAPC1, GATAD2A, CARS2, THUMPD2, SLC12A4, ZNF346, PPP4C, EFHD2, CLCN2, ADRM1, TMEM222, PLEKHA2, STIL, TRA2A, PRKAG2, AP2A2, FN3KRP, ENOPH1, CIT, MIS12, FGFR1OP2, ACE, ZNF550, POLE2, CLSPN, GCFC2, MED23, CNOT2, SMARCC2, GUCD1, RPUSD1, MRNIP, TRPM4, SLC4A7, PNPO, SLC15A4, ARHGEF11, HEATR3, ADAM15, TATDN1, SMG9, DNAJC27, RFWD3, DLG4, IPO11, CHFR, EIF5, TARBP1, TCEAL4, PLPP1, VEPH1, WDR53, NDUFV2, ASCC3, DIMT1, MTCH2, TIA1, POLR1C, PDE8A, ZNF680, NDUFV3, NUP98, RANGAP1, IDH3B, HERC2, INVS, RCBTB2, DDX11, RBFA, CMTM7, TIMM21, CDK16, MNMIP1, KIF27, SREBF1, PTRH2, ZMYM4, SAT1, PRMT7, ODF2, SRSF7, RPTOR, MSANTD2, CHTOP, CEP104, TMUB2, GIGYF2, WAPL, CAMLG, ARHGAP12, MMS19, TAF1B, ZNF410, ZNF260, REV1, PAX8, ATP9B, SENP7, AMDHD2, SH3BP2, SRSF4, UBE2I, MED27, ZP3, TLK1, EFCAB14, PEX19, EYA3, CHEK2, CBLL1, ATOSA, SRRT, FUS, CERS5, PUM1, TCIRG1, OXA1L, ASRGL1, MLF1, SFPQ, BBS9, NAA25, IFI27L1, QARS1, USP19, LRRFIP1, PDK1, TMEM168, NOP16, LZTS3, ERP29, DCLRE1C, DDX3X, TCTN1, DPH5, CLK4, LDAH, EML2, TFB2M, DCAF17, CNNM3, ADAT1, KXD1, AUP1, ZNG1E, MTERF3, FANCA, DPP8, MTF2, IARS1, NFAT5, ADGRA3, RBCK1, REPS1, FAM133B, ITGA3, RCAN1, TCERG1, SLC35F6, ZNG1C, ZC3H7A, VPS36, CAST, RNPEPL1, RHPN1, VPS13D, ACSS1, PTDSS2, SERPINB6, FASTKD1, ZBTB1, FBXL12, GLS, GCLM, ARHGAP44, KLHL22, OGT, SBF2, DYM, AGO4, ACSF3, NPLOC4, YTHDF2, SERAC1, PDS5A, NR5A2, DYNC1I2, ANKRD52, ERCC6L, PRPSAP2, AP4B1, WAC, PTK2, MRI1, ATRX, HMGN1, CTR9, CCNL1, RPS24, OTULIN, IPO9, GFM2, GTPBP8, DDX39A, SON, HJURP, CKMT1B, COPS7A, HAT1, CAPN7, ORC3, SPRING1, RHBDD2, ORC4, FBXO5, NDUFA8, ZCCHC17, ABCD4, DNAJB4, CCDC25, STAM, ATG4B, ABCA10, POLQ, HNRNPLL, IFT122, PRR14L, CTU2, RSRC2, TMEM116, ICA1L, GUF1, DNAJC2, UBA1, FAM91A1, NDUFAF5, IKZF5, BRD8, TENT2, CHMP3, TMEM183A, TRAPPC12, COMTD1, CSF1, VAPB, MCRIP2, MAP3K3, COASY, CMIP, STARD3, CFAP299, ZNF561, RMP64, TTC33, RBM4B, RIMOC1, VPS26B, MTIF2, PIBF1, ESCO2, CTPS1, GPAA1, SIGIRR, CSNK1D, MRPS25, RNF144A, KRIT1, TMEM161A, ACP2, MELK, POMZP3, WDR35, THAP5, UBE3A, ARHGEF28, LIPT1, PHYKPL, PAFAH2, POP1, PPP2R3A, UAP1, BRD4, SHMT1, ZNF567, MYOF, ITPR3, DDR1, CEP20, CARD8, UBE2J2, NADSYN1, CDK11B, SRSF3, TMEM50B, ITPK1, HDAC10

Column: ADVS-12-2416323-s001.xlsx-SE-geneSymbol
Genes (807): NASP, RALGPS1, NOP58, EXOG, IPO11, SREK1, PAFAH2, POP1, REPIN1, HSDL2, TNK2, ZNF3, SLC33A1, INTS8, PXN, LDAF1, FGFR1OP2, RBM25, HAUS8, THUMPD2, RNF14, DBR1, NAP1L4, RDX, TMED4, RAD51, SMG7, CAPN7, SBF2, NT5C3B, FAM219B, HACL1, ING4, ANXA2, DNAJB14, EIF4A2, UIMC1, CTPS1, ACSF3, FANCL, RNF13, INTS14, PRMT3, ZNHIT1, TMCC1, ITPK1, DBF4, ZNF561, SLC25A38, TSLIG1, CEP63, UBA1, RBFA, C1orf35, PMS2, NDUFAF5, TRAPPC2, FBXO5, RPTOR, SENP6, TATDN1, TENT2, UNK, VHL, NADK, SERPINB6, DPY19L3, GCDH, ACP2, RAD51D, CLK4, TONSL, PHF14, POLR2D, CCDC14, NPM3, NDUFV2, MYPN, SGO1, SMN2, TCERG1, SRSF1, EYA3, USP25, AP4B1, ZMIZ1, METTL22, TMEM63A, ZCCHC17, POLL, DROSHA, ACAP3, CD320, RIMOC1, SNRNP70, SEZ6L2, PEX19, TRIM65, IFIT2, STX16, PRKAG2, MED23, PPIP5K2, TCEAL4, RLF, DONSON, DHRS11, CCDC150, CHEK2, TRAPPC2L, SCLT1, DPH7, RCC1, GBF1, CNOT2, HBS1L, CIT, BRD4, EHBP1L1, SLC12A4, MRPL55, ARAP3, ENOSF1, PLXNB2, PFDN5, SP110, ZNF655, GRB10, PMM2, ATP9B, TIMM21, NADSYN1, CDK11B, CHTOP, SUCO, HEXA, HEATR3, MATR3, TCF25, ZNF202, GFM2, STAT6, DENND5A, NCSTN, FGF1, DHX40, FAR2, SRRM1, DDX50, ZNF217, TNPO2, NAA25, ERP29, UBR7, DDX5, SPATS2L, NAA16, RFWD3, ABHD14A, DCAF17, CNOT10, WDR35, ADAM15, ATG4B, ITPA, CERS5, SAFB, SDCBP, PRPF39, RPS6KA1, CHFR, EZH2, ZKSCAN5, SPRED2, ELMO2, GCFC2, TBC1D31, CEP57, PHF5A, KLHL22, AKR7A2, TROAP, ATP2B4, TRAPPC6B, MMS19, OXCT1, BCAR1, CAST, DLG4, TRA2B, FOXN3, UBE2J2, COPS7A, TIA1, FAM133B, NUP85, ASCC1, EFCAB14, RAB28, PDE8A, ZNF26, ANAPC1, CACNG7, PUM1, ANKRD10, UBE3A, MITD1, ALDH4A1, ADRM1, POLE2, SCAF11, SRSF11, SMG9, ATP13A3, MAP3K3, ZNF410, COA1, SPAST, PPP1R12C, SLC35F2, NPLOC4, PTBP1, C19orf12, SEMA3A, BZW2, ADD1, STIL, UBE2I, AP2A2, PSMA1, ARL16, PDSS2, USP19, DTX3, RBM23, THOC5, ACAA1, PEX1, TFB2M, EEF1D, PHKA2, TM9SF1, ZFR, MRNIP, UBE2Q2, MDP1, RBM4B, DDB2, KIF20A, FLOT1, CHRAC1, TMEM222, NDUFV3, RFC5, LIAS, ZDHHC11, ZNF550, POLG2, LRRC37B, VPS26B, GPATCH8, HECTD1, CARNMT1, USF1, CTNNA1, ZNF267, DDX3X, GUCD1, TRIM27, GIGYF2, EDC3, MTRR, QTGAL, PRDM8, CACYBP, ORC4, CCNL1, GCLM, IDH3B, TELO2, GEMIN7, C12orf56, RSRC2, ATR, FANCA, TBCE, TMEM116, TTC31, AMD1, SRSF3, ARHGAP12, DNMT3A, CARS2, TRIP4, RBM3, BRD2, ZNF7, RAD17, TOMM34, NOP16, TRPM4, SLC25A36, FBH1, ITPR3, MLF1, ZNF692, STARD3, TRA2A, PIBF1, RHOBTB3, ABI1, ETHE1, C22orf39, VAPB, CHAC2, ZDHHC16, CDK16, STK36, CFAP299, IL6R, SPRING1, IARS1, RALGAPA1, TMEM181, ZMYM4, KMT5A, DNAJC2, PPP4C, ABCA10, ZNF562, HDAC6, LONRF3, SRSF7, SHMT1, NOL8, MRRF, SRSF6, RHPN1, CTU2, CLTB, HNRNPLL, PIEZO1, ACACA, ARHGEF12, WAC, SH3BP2, CDC16, COL18A1, KLHL8, TBC1D14, IQGAP3, CNNM3, LRR1, CEP104, COPS8, RAD51AP1, THAP5, MARCHF7, CLSPN, ZP3, LUC7L3, IPO9, TSR1, TTL, B4GALT4, TUBB6, DDR2, COPZ2, CHMP3, ABCC2, TCTN1, BCAT2, USP13, DDX17, DDX46, SUMF2, ARID4A, STAU1, ACE, MRPS6, SAMD4B, DDX11, FANCI, MNMIP1, ARHGEF28, VRK1, CEP20, YIPF3, LRPPRC, TARBP1, MTCP1, ARHGAP44, STX3, FIGNL1, CHTF8, NCAPG2, CMIP, NEDD4, SELENOF, PSME3IP1, ST3GAL3, MIS12, NUP98, SLC38A9, PPP2R1B, CAP2, OTULIN, NKAIN1, CDC123, MTBP, ZNF480, EP300, SETD4, CSE1L, UHRF2, CCNDBP1, ZC3H18, NAA20, FKBP10, IFT122, ZNF654, VEPH1, ACOT9, MTF2, PSMG4, SPG7, VPS54, PDIA5, EIF5, GABRD, RPUSD1, TFCP2, ERRFI1, TGIF1, HMGN2, MCRIP2, SPIRE2, ALG11, LIPT1, PRMT2, TMEM168, NDUFA8, HEATR5B, AMMECR1L, OGT, TMEM161A, ZNG1B, BRD8, LEPR, SLC37A3, WDR53, WDR19, RNF181, RNF144A, LDAH, GGA3, ZNF559-ZNF177, CPNE7, REXO5, ACSS1, POLG, RPAIN, PDK1, KLHDC4, TMEM69, UAP1, PACC1, SRSF2, HERC2, DPH5, KPNA1, ASCC3, CCNB1, MELK, RACGAP1, DDX19B, COASY, FAHD2B, ANAPC7, NT5C2, SEC31A, MTIF2, LYPLA1, HAT1, TMEM183A, UBXN8, BLOC1S6, ZNF680, CHTF18, CAMLG, FAM185A, AMPD2, ZNF426, EDEM2, ATG4A, RCAN1, SLC66A2, NEDD1, NAPA, DHX9, PNPO, EML2, CCDC77, FUBP3, KNTC1, PLEKHA2, TLK1, ST7L, PPP2R3A, PPP2R3C, ACTB, PEAK1, CCDC125, PPP1R18, SLC4A11, TLE2, RMND1, TIAL1, ATP6V0B, THAP1, ST6GALNAC4, PAX8, ARHGEF9, PTK2, PLPP1, SLC35D4, TRIM26, RALGAPA2, ADGRA3, POLR1C, RBCK1, AP1G2, VEGFA, MIS18BP1, CSF1, HM13, TOP6BL, PTCD3, CSNK1D, ZBTB1, IFI27L1, SLC4A7, LRRC40, ZNF146, IQCB1, DYNC1I2, WIZ, PHLDB3, ATOSA, KRABD3, CEP192, DTYMK, VMP1, PRPSAP2, NDUFB6, RELCH, LRRFIP1, REV1, SF3B1, DNAJC27, FOSL1, CRAT, CCNL2, FBXL12, PARPBP, KIF27, ENOPH1, AMACR, HJURP, GTPBP8, COPB2, FOXRED1, MCM3, NECAP2, TMEM14B, RNF8, TCIRG1, KXD1, PPP4R3B, IRF3, STYXL1, PRR14L, HDAC4, OSBPL1A, HAUS4, CBLL1, INVS, WNK1, MED27, TRMT2B, SLC25A10, HDAC10, PHYKPL, TTC33, LRP8, SERAC1, SIRAL1, KRIT1, RBL1, POMZP3, ACIN1, WAPL, GCAT, TMUB2, RMP64, ZNF160, PMPCB, RITA1, SMO, LZTS3, PTP4A2, HMBS, AKAP11, LTBP4, RBM10, BBLN, DDX39A, MTERF3, RANGAP1, RPS6KC1, CTR9, BRIP1, B4GALT3, ITGA3, MDN1, MTCH2, FUS, CNOT1, MED15, INO80E, PCNP, POLQ, RNASET2, HMGN1, PGAP1, KIAA1191, COMTD1, EFHD2, ZNF567, ACOX1, ATXN2L, DCAF8, DPP8, PKD1, DIMT1, ABI2, RCBTB2, RBPJ, SIGIRR, TRAPPC12, RNPEPL1, RELL2, PRMT7, SNX15, USP34, RHBDD1, ATAD2B, HDLBP, B4GALNT4, OPN3, FN3KRP, MTHFD2L, GUF1, SNX24, STAM, THTPA, SFPQ, RCOR3, SAT1, REPS1, WDR7, FBXW9, ORC3, NISCH, CSNK1E, TMEM141, PTRH2, SLC15A4, SEMA4D, GPAA1, SMC1A, ZMYM1, PPIL2, ASRGL1, CKMT1B, CUTC, RPS24, KLHL7, ERCC6L, RPRD2, SLC12A2, KHK, MRM2, CDK5RAP1, DDR1, SLC39A9, TMEM50B, NDUFV1, CCDC25, BBS9, RPP30, MRPS25, RBBP9, VPS13D, SCAF1, SPAG1, SRRT, SRSF4, CARD8, VPS36, PITPNA, NOC4L, DNAJB6, SEMA3C, GID8, FIS1, NR5A2, DCLRE1C, ZNF346, SPTLC1, BCS1L, TENT4A, MYOF, ARHGEF11, SNX16, AGO4, ZC3H7A, TXNL4A, DYM, EIF2B3, RALY, PLEKHN1, SLC45A1, ZNF687, RECQL5, AUP1, FASTKD1, ABCD4, ZNG1E, SENP7, NPHP3, LMO7, ANKRD52, AMDHD2, DNAJB4, GATAD2A, CDKAL1, YTHDF2, ODF2, ANKRD42, PDS5A, BCLAF1, SLC35F6, SREBF1, ICA1L, TRPT1, MRI1, DYRK2, ANGPTL4, RHBDD2, BRPF1, SMARCC2, ANAPC16, STIM2, NFAT5, ENC1, ESCO2, SF1, IKZF5, SLC25A40, PDE10A, HACD1, GLS, INTS11, PCSK6, USP40, HNRNPH3, CLCN2, FAM91A1, CDCA7L, UBXN11, TAF1B, CCDC28B, SUPT16H, ZNF260, ATF7, FXR1, SON, MECP2, NAT10, MSANTD2, OXA1L, USP28, TAF8, TMEM53, PTDSS2, CENPH, SLCO4A1, SFXN2, ZNF268, ATRX, UBA2, CMTM7, ADAT1, BOLA2-SMG1P6, HNRNPH1, ESPL1

Column: ADVS-12-2416323-s001.xlsx-RI-GeneID
Genes (546): ARGLU1, CNOT3, DDX3X, SLC25A39, YBX3, CEP95, DUS1L, TRIM28, TMEM259, RPS18, LARP1B, TRMU, RMC1, MED23, SPG7, NUBP2, HNRNPH1, EIF2B5, ACTR1B, RBMX, MFSD8, HGS, THOP1, STX4, RPP30, BCS1L, CDCA3, EMD, ULK3, MPDU1, DXO, NSUN5, VPS52, QRICH1, NAT9, COX4I1, ACADVL, U2AF1, RPL13A, CDK2, NDUFV1, ADAM10, NPHP1, CENPV, KRTCAP2, LRRC41, TTC14, MCM7, SMOX, ZNF248, TCF25, C8orf33, NIT2, SRRM1, MCM3AP, BIRC5, QKI, CFAP298, PPP1R12C, RUSC1, DDX11, COMMD4, HDAC3, VIM, TIAL1, MRPS18A, CSRP1, LMNA, P3H1, NDUFS7, MSTO1, RBM39, CIAO1, ZSCAN25, PHIP, DDX55, AAMP, CHD8, PPP2R2A, WDR73, IMPDH2, INPPL1, CCDC14, USF2, FADS3, OST4, NONO, OGT, SNRNP48, NR2C1, CNNM3, RPS7, FANCI, DDX5, ISCU, CCS, DGKZ, GSTK1, SPAG5, CDK10, ZNF655, ARL6IP4, ZNF789, MEN1, PEX1, ANKHD1-EIF4EBP3, TMEM208, SCARB1, NOL11, PRC1, MATR3, SHPRH, POMT1, LAMP1, MFF, EIF5, TUBGCP4, SZT2, RSRP1, YDJC, CNBP, GTF3C1, GSTP1, ATRX, SPECC1L, TSLIG2, ABHD14A-ACY1, C1orf174, ATP7B, IMP4, OSGEPL1, KRI1, DNAJC2, INTS3, MZF1, AP1G2, ITGA3, MAN2C1, HPS4, PQBP1, SRSF5, TSPAN17, CYTH2, CCAR2, NOSIP, TMEM218, DYNLL1, NT5C, APBB3, ENDOV, CD46, SRA1, RREB1, CARD8, CIAO3, DDB2, COPS6, CDC42SE1, WDR11, POLR1C, SORBS3, NT5DC2, UROD, IFT122, PWWP3A, CPSF1, ANAPC5, GTF2H4, SLC22A5, TTLL3, MPPE1, PAN2, RNF167, EFHC1, SPTAN1, RPRD1A, HAX1, COMMD7, NELFCD, MCRIP2, NSD1, RBM6, SNRPA1, NGLY1, PLA2R1, GNL3, BECN1, SRSF1, SREK1, CCDC28B, CASP2, MARCHF6, FAM219B, TPCN1, SMARCC2, L3MBTL1, MTX1, PTGES2, POLD1, PHB2, DVL1, TMEM116, PSME2, PPP4C, NARF, GFUS, HARS1, ADAR, NXF1, KLHDC2, PTCD3, CIRBP, FUS, CLCN2, FLII, CAPN2, RNF213, LUC7L, MLXIP, E2F4, STK16, TNS3, SDK1, GATD3, THADA, WDR83, TIMM17B, SRSF7, TMEM150A, PRAME, NKTR, NOP2, AZIN2, UNC119, CNTROB, SF3B1, HMBS, RNF126, INO80E, ATAT1, ERLIN1, SUGP2, RABGGTB, PPP1R8, TPP1, GPAA1, CCNK, UBQLN1, NDUFS2, PIH1D1, NACA, RHOT2, REV1, APEX1, DDX47, MLX, STK11, NARS1, TAFAZZIN, TMEM94, HRAS, SREBF1, UBXN4, NDUFA10, ENO2, GET1, NUMA1, E4F1, DCXR, OXA1L, HMG20B, HAGHL, CD151, ALKBH2, DVL3, CDCA7, CLK4, ILK, ACAD8, CCDC150, GPATCH2L, CCDC82, ARRDC1, SUPT7L, DRG2, TCEAL4, DSN1, ACAD9, PNP, NAA40, CFAP119, PLOD3, MLST8, PSRC1, NUP85, CREBZF, CWC25, MOK, TRA2A, MED13L, CDK5RAP3, RAB24, HDLBP, HACL2, UQCRQ, CUEDC1, ERCC3, TMEM147, KHDC4, CASP4, HMGN2, TRABD, MARS1, GGA3, KRIT1, SMYD2, RPL38, NPAS2, HMGN1, COPS5, TMEM41B, ATP5MC1, NEK9, RBM3, PFDN5, VAMP1, GALE, UBXN11, GSS, C21orf58, UNC50, RAB7B, RPS27, ULK2, SFT2D1, OTUB1, SUN1, RNASEH2B, ZSWIM7, PRPF39, PPFIBP2, CSNK1D, ARL16, STX10, RFNG, FAM50A, DDX17, XPNPEP1, DDX19A, ECHDC2, BAX, MTG1, QTRT1, SLC17A9, NME4, MT1X, DDX39B, S100A13, FBXL6, PCNX2, KCNN4, ZFPL1, FAM133B, NUDT17, RNF123, PSMC3IP, FBXW5, NECAB3, TPP2, SIGMAR1, SRSF4, MMS22L, MOV10, METTL17, TCEA2, PRMT2, RPS15, MITD1, PRRC2A, PRP4K, NDUFAF7, WDR6, NAGK, NPHP4, TSEN2, SLC2A11, DGAT1, EWSR1, CARS2, TRMT1, TCIRG1, TRIM41, ILF3, ROBO3, MTHFD1, REX1BD, EIF4A2, PSMA1, INTS11, WDR19, TROAP, DPP9, THOC1, PAX6, RBM25, RAD23A, SDC3, FLOT1, POMT2, TRIM27, DZIP3, HCN3, CCDC88A, NSMF, TSPAN1, SMARCB1, EIF3M, ANKRD13D, GORASP1, MGAT4B, LARP4B, CENPT, GUK1, PFKM, HAUS5, TMEM91, TRMT2B, NUDT22, POLR3C, SIRT7, EXOSC8, POR, NELFE, MTA1, MRRF, YJU2B, NOP56, VPS13B, ZNF317, DPH7, HDAC6, CPNE1, C19orf33, ATP13A1, SPINT2, FASTK, B9D1, TPM2, NUP62, COQ6, CARS1, PABPC4, ATP6V0B, SMARCD3, ZMIZ2, POFUT2, ZNF232, SHISA5, MAP3K7, C1orf159, MCOLN1, TTC19, ORMDL1, SYMPK, KANSL2, GPS2, PHPT1, CAPRIN2, ABHD11, HNRNPH3, MIIP, ITGB1BP1, SLC25A3, RBM8A, RPS6KB2, PHKG2, ELAC2, RPAIN, SLC29A1, JTB, SH3BP2, HLA-A, POP5, ZBED11, FHIP2B, ITPRID2, SNRPE, RBM5, PRX, GTPBP4, TMEM80, SLC75A1, ABHD17A, KLHL21, ZNF12, GGNBP2, IDH3B, SIRT6, TXNRD2, CCNL2, ACAD11, CSNK1G2, CARD19, ERLIN2, ZWINT, MAT2A, DDX24, NOP16, NCK1, BMAL1, RNH1, GRINA, DALRD3, OSGEP, ARHGEF18, CHTOP, SSR2, TAF1D, TKFC, MSL3, CPSF7, TSPYL2, GGA2, EIF3B, PNISR, ZNF7, SCRN2, WDR45, PRMT5, IRF3, WDR46, PODXL, CLN3, DDX39A, ATG4D, BRD2, PREB, LPCAT4, CDC37, TEFM, GRSF1, AUP1, TSLIG3C, RMND5B, RPL10A, NECAP1

Column: ADVS-12-2416323-s001.xlsx-RI-geneSymbol
Genes (544): CHTOP, CENPV, CASP2, ZNF12, SUN1, JTB, MTX1, ZSWIM7, TMEM150A, CDK2, WDR6, NECAP1, RAD23A, INTS11, GUK1, NELFCD, ZNF789, ERCC3, SFT2D1, CCDC82, TMEM218, OTUB1, MED23, PRPF39, IMP4, RPS27, POMT2, FBXW5, HACL2, GTPBP4, KRIT1, NELFE, MOV10, MTA1, RNF126, STK11, CSRP1, PODXL, SIRT7, DUS1L, SRSF1, MFF, CCAR2, SNRPE, TPCN1, CIAO3, MCM7, RABGGTB, RPS7, COQ6, TUBGCP4, NDUFAF7, NGLY1, CPNE1, DVL3, SHISA5, GORASP1, LMNA, PPP1R12C, LAMP1, CLN3, TRMT1, ISCU, NPHP4, SLC22A5, SSR2, NR2C1, CCDC150, L3MBTL1, MARCHF6, KRI1, NIT2, POR, MGAT4B, ITPRID2, MPDU1, DDX17, FADS3, NDUFA10, ZNF232, MCOLN1, UBXN11, CARS2, YBX3, TPM2, RBM39, RBM5, CUEDC1, GATD3, ERLIN1, NUDT17, NKTR, COMMD7, RNF167, REV1, ERLIN2, TMEM259, SMYD2, ADAM10, TSPAN1, MZF1, APEX1, ACAD9, TIAL1, MTHFD1, SREBF1, TXNRD2, RPL10A, ORMDL1, TMEM91, ARRDC1, CASP4, RAB7B, PRRC2A, ZNF655, GRSF1, DSN1, SPTAN1, DDX24, DGAT1, CFAP298, SMOX, CFAP119, CIRBP, PRAME, TTLL3, MSL3, QKI, PPFIBP2, MT1X, POLR1C, GSS, SPG7, TMEM94, SNRPA1, POLR3C, ACADVL, DXO, THOP1, NACA, AAMP, SNRNP48, EIF2B5, MEN1, PLOD3, CCNK, ROBO3, EMD, SMARCC2, HAGHL, EIF4A2, PSMC3IP, SIRT6, PFKM, APBB3, EIF3B, SLC29A1, RBM3, GSTK1, MRPS18A, MFSD8, REX1BD, PHKG2, MCM3AP, SRSF4, WDR73, CYTH2, DYNLL1, PSRC1, MOK, LPCAT4, ARL6IP4, HNRNPH1, QTRT1, THADA, DRG2, SDK1, SPAG5, PPP2R2A, ATP13A1, NSUN5, RFNG, SF3B1, TRIM41, EWSR1, QRICH1, KLHL21, TSPAN17, DDB2, PNISR, OST4, CD46, UQCRQ, ENDOV, LARP4B, BRD2, CSNK1G2, TCEAL4, BECN1, ABHD14A-ACY1, KRTCAP2, ZSCAN25, SLC2A11, RPRD1A, USF2, DNAJC2, HDAC3, ZWINT, IRF3, VPS13B, RNF123, AP1G2, SREK1, SH3BP2, DDX11, STX10, PRMT2, CNTROB, ACAD11, HAX1, GFUS, TCEA2, TROAP, NCK1, NOP56, BMAL1, HMBS, NDUFS2, THOC1, EFHC1, UBQLN1, CCDC88A, ZNF7, TRIM27, NDUFV1, SDC3, BAX, EIF3M, CNNM3, PRX, HDAC6, ULK3, RPP30, SIGMAR1, DDX55, FANCI, SORBS3, NME4, KCNN4, PAN2, NT5C, NOP16, DDX19A, NUP85, PAX6, FUS, FLOT1, VPS52, AZIN2, PWWP3A, PSMA1, HLA-A, GALE, SHPRH, ECHDC2, CDCA7, SCARB1, MAT2A, UROD, ATP5MC1, PEX1, BCS1L, COMMD4, SCRN2, ITGA3, FASTK, E2F4, DPH7, WDR83, PHB2, OSGEP, PHPT1, CSNK1D, METTL17, HNRNPH3, CCDC14, SLC25A3, RPL38, PPP1R8, DALRD3, UNC50, NONO, HGS, NAT9, ELAC2, PLA2R1, SRA1, SRRM1, TCF25, ZNF248, XPNPEP1, NPAS2, TAF1D, DDX39A, KANSL2, TSLIG3C, CDC42SE1, GGNBP2, TMEM80, CDK5RAP3, DDX3X, VIM, LUC7L, IFT122, FHIP2B, CCS, CENPT, C8orf33, CEP95, HMGN1, PTGES2, WDR46, EXOSC8, TEFM, NAA40, TCIRG1, ANKRD13D, TTC19, TSEN2, MIIP, RPAIN, PRP4K, TPP1, CNOT3, NARF, LRRC41, RNH1, PREB, CPSF1, CD151, AUP1, ARHGEF18, MTG1, RMND5B, HDLBP, ZMIZ2, TMEM208, FBXL6, PTCD3, POP5, CAPN2, GPAA1, NPHP1, WDR19, ABHD11, RPS6KB2, PRMT5, PRC1, COPS6, MPPE1, SRSF7, ATP6V0B, MATR3, FAM133B, CDK10, NUMA1, INTS3, PHIP, RBM25, ATG4D, ZNF317, RMC1, DZIP3, PFDN5, SLC75A1, PIH1D1, RUSC1, TRMT2B, ATAT1, RBM8A, NSD1, NECAB3, CWC25, DCXR, TRABD, RHOT2, ADAR, P3H1, NDUFS7, VAMP1, ALKBH2, GPATCH2L, SRSF5, HMG20B, NAGK, C19orf33, POLD1, ARGLU1, MLX, SLC25A39, TKFC, MCRIP2, LARP1B, ANAPC5, TTC14, MLST8, HAUS5, CDC37, NSMF, STX4, MRRF, HCN3, NARS1, E4F1, OXA1L, SMARCB1, S100A13, U2AF1, TRIM28, GRINA, MED13L, IMPDH2, FAM50A, TSLIG2, SZT2, GGA3, ATRX, PSME2, OGT, BIRC5, INO80E, DDX39B, TRMU, GTF3C1, DDX5, POFUT2, C1orf174, NOL11, MLXIP, POMT1, RPS15, ULK2, B9D1, FLII, RREB1, DVL1, CARD8, ACAD8, GGA2, INPPL1, YJU2B, ACTR1B, TSPYL2, WDR45, FAM219B, NXF1, GNL3, RSRP1, SUGP2, PABPC4, SMARCD3, CLCN2, NEK9, ZBED11, CHD8, MITD1, DPP9, KLHDC2, CPSF7, RAB24, RPL13A, TRA2A, C21orf58, NUP62, ZFPL1, SLC17A9, ITGB1BP1, C1orf159, PPP4C, PNP, SUPT7L, PCNX2, OSGEPL1, CLK4, TIMM17B, SPINT2, STK16, RBM6, SPECC1L, ATP7B, GSTP1, IDH3B, TMEM116, ILK, CARD19, KHDC4, COX4I1, CNBP, HPS4, GET1, MAN2C1, HARS1, RPS18, DGKZ, SYMPK, TMEM41B, NPEPL1, YDJC, CCNL2, CIAO1, NUBP2, RBMX, TPP2, HRAS, RNASEH2B, NUDT22, ILF3, MAP3K7, TMEM147, COPS5, PQBP1, GTF2H4, ANKHD1-EIF4EBP3, CDCA3, DDX47, CAPRIN2, NT5DC2, ENO2, GPS2, MMS22L, UBXN4, UNC119, EIF5, ABHD17A, HMGN2, CARS1, CREBZF, WDR11, CCDC28B, NOSIP, NOP2, ARL16, MSTO1, TNS3

Column: ADVS-12-2416323-s001.xlsx-A3SS-GeneID
Genes (204): HFE, KIF22, IDH3B, NOL8, VEZT, TOM1L1, SPG7, TEP1, CBY1, FAM219B, RSRP1, NOC2L, OCRL, ACIN1, RPL22L1, MTA1, MTRF1L, PPP6R3, WSB1, SLC67A2, SCYL1, CARS2, JTB, KIAA0753, TRIM27, DNAJC10, NAGK, UCK1, BRD1, TRA2A, FUBP1, EIF4A2, RPS6KA4, SRSF5, EIF5, ALKBH6, DDB2, SLC35H1, B4GALNT3, INTS14, RNF167, SORBS3, ZNF839, ALKBH2, MIF4GD, IKBKG, PNPLA8, RPS24, WDR75, NSD2, SREK1, MGAT4B, DMTF1, ZNF195, HMG20B, CCDC14, MGRN1, SMYD2, SLC7A6, TMEM218, AZI2, DERL2, FASTKD4, PANK4, B4GALT3, METTL17, QKI, SFT2D1, BIRC5, CNOT3, SLC4A11, ARL16, KCTD9, RFC2, TOE1, EIF2B5, FAM111A, RBM23, ITFG2, PSRC1, NOP16, PFKL, MSL3, CSF1, RAB8A, HLA-DMA, ZSCAN29, BPHL, SHISA5, DDX3X, CAPRIN2, CMTM7, RPS6KB2, ALG8, CHFR, PCGF3, RPL10A, TERF2, MSI2, CIRBP, PDLIM7, TACC3, IDH3A, CCDC190, ACADVL, TMX2, MED13L, MICALL2, PFAS, FAM234A, APTX, PRELID1, CXorf38, DDX11, ZNF24, POLK, SIK3, CCNJ, FMR1, RNF181, WDR13, TRMU, RNF216, DDX55, TMEM116, RBM5, SLC38A7, PRPF40B, SUGP1, PTGES2, MLST8, NAT9, PDIA5, MRE11, SSH3, CALCOCO1, ACY1, ACAD11, SLC37A3, ZNF286A, NECAP1, AURKB, TCEAL4, CLTCL1, EMC9, GCDH, BRD2, AKAP10, TMEM120A, AUP1, KHDC4, DYNC2H1, PLEKHM2, INTS11, SRPK1, MRPS22, SMPD4, MFSD2A, BRD9, TRIM33, ATP13A1, MYO19, RAD54B, MYNN, HMGN1, FAM133B, MAN2C1, DNPEP, RBM6, LSM7, SLC25A37, ECHDC2, RGMB, RSRC2, SCAF11, DDX41, MPHOSPH9, CNN2, LBR, COPS3, M6PR, HOXB3, SKIC8, MOK, SNX5, SMTN, EIF2B2, CNTROB, TTC31, SUPT20H, DSN1, ISYNA1, KDM1A, SF1, CYTH2, N4BP2, CARS1, TUBGCP5, DDX39A, ELAC1, STRN4, RUSC1, RTTN, DPY19L3

Column: ADVS-12-2416323-s001.xlsx-A3SS-geneSymbol
Genes (203): SORBS3, GCDH, NAGK, ACADVL, ZSCAN29, DSN1, CNOT3, HOXB3, FUBP1, RAD54B, CIRBP, TACC3, AZI2, TMX2, AKAP10, RUSC1, IDH3B, FASTKD4, ELAC1, DNPEP, BRD2, METTL17, ZNF286A, CLTCL1, RPL10A, HMG20B, MPHOSPH9, EIF5, PFKL, ISYNA1, TUBGCP5, KHDC4, PDLIM7, SNX5, OCRL, CALCOCO1, MTA1, DDB2, B4GALNT3, RNF167, BRD9, SMPD4, EIF2B5, PPP6R3, ACAD11, BPHL, MICALL2, MAN2C1, CHFR, IDH3A, WDR13, EIF2B2, MRE11, TERF2, SREK1, INTS14, SIK3, DDX3X, FAM111A, DDX39A, MOK, QKI, TTC31, RPS24, SRPK1, JTB, CCDC14, SLC4A11, VEZT, AURKB, RSRP1, NOL8, RGMB, ZNF24, NAT9, PLEKHM2, CBY1, SLC25A37, RAB8A, SRSF5, SSH3, FAM133B, CMTM7, SKIC8, EMC9, WSB1, PDIA5, DYNC2H1, ZNF839, SLC38A7, SPG7, MSL3, SCYL1, RPS6KA4, CARS1, ALKBH2, UCK1, RBM6, NOC2L, TRA2A, HLA-DMA, CNN2, SLC35H1, TRMU, DNAJC10, ACY1, NSD2, SLC7A6, ALKBH6, BRD1, TRIM27, EIF4A2, TMEM116, KDM1A, PTGES2, SFT2D1, MIF4GD, CAPRIN2, MGRN1, RBM23, RNF216, DERL2, SHISA5, IKBKG, M6PR, DMTF1, SLC67A2, SMYD2, KIF22, TMEM120A, ITFG2, ZNF195, MSI2, RPS6KB2, MRPS22, RBM5, APTX, CYTH2, RPL22L1, DDX41, MED13L, DDX11, LSM7, RSRC2, SF1, ACIN1, PCGF3, CSF1, LBR, TRIM33, ATP13A1, TMEM218, RFC2, SUPT20H, PRPF40B, PANK4, DDX55, NECAP1, PSRC1, SCAF11, ECHDC2, MTRF1L, MLST8, TOM1L1, B4GALT3, NOP16, INTS11, RTTN, FAM234A, BIRC5, ALG8, CCNJ, CNTROB, SMTN, PRELID1, CCDC190, MYNN, DPY19L3, TOE1, N4BP2, AUP1, TCEAL4, COPS3, STRN4, PNPLA8, CXorf38, POLK, FMR1, HMGN1, SLC37A3, CARS2, WDR75, MFSD2A, TEP1, ARL16, FAM219B, RNF181, MGAT4B, HFE, KIAA0753, PFAS, KCTD9, MYO19

Column: ADVS-12-2416323-s001.xlsx-A5SS-GeneID
Genes (162): NUP62, SNRNP70, PTPN4, BSCL2, RAD51AP1, SREBF1, FBXO38, GET1, L3MBTL2, SLC37A4, SLC12A4, TSPAN17, BUD23, USP9X, PNPO, MIGA2, MTO1, FNTA, OSBPL3, SPG7, LARP7, POLR2G, USP16, TLE2, ZNF160, HEMK1, SUV39H2, NOP56, ZNF232, BCL2L12, RSRP1, AP4M1, CEP295, STARD3, TRIT1, CTIF, CDK11A, NSMCE2, ENTPD5, GOLGB1, RHOC, TMEM9, IRF3, RPP30, C18orf21, FANCI, TM7SF2, TMEM126B, SNX14, CCNL1, PLOD3, HP1BP3, CMTR1, THOC2, XPO1, QTRT2, PI4KA, LIG1, RPL30, ERCC3, NSD2, FKBP10, ZNF7, HSCB, RETSAT, DCUN1D4, ZZEF1, GORASP1, CDK5RAP3, PANK2, ACAD9, PNISR, NTMT1, PPIE, BLVRB, RPL13A, PUS7, WDR4, RPL41, TRNT1, ABHD3, NCBP3, TIA1, ZNF692, ZSCAN26, ILKAP, MARS1, TROAP, NELFCD, GIT2, KAT2A, SERHL2, RPL7L1, STRN4, TRPM4, HEXA, WDR83, HDHD2, CCNT2, SMARCC2, ANKRD54, HMGN1, MRPS11, SETD2, CD46, PSMC3IP, MED23, CFL2, MGAT4B, PFKM, SH3TC2, HMBS, ZNF461, BCS1L, PABPC4, CCDC14, HPS1, MATR3, CHD1L, WTAP, RPS25, FBXW5, COA1, CARD19, SSR2, EIF2B5, LIAS, DNAJC19, MSTO1, HSD17B7, WDR26, ITPRID2, SLC25A3, RPL10A, CENATAC, SF3B1, TLE3, FAHD2B, ZNHIT1, ZNF101, BIRC6, DBF4, RBM3, NT5C, ATP6AP1, CASP8, NDUFV1, SLC52A2, RCC1, ZDHHC14, RIOK3, PLAU, KLHDC4, GRHPR, TRMT1, NDUFS8, TRMT2B, ALG13, BTAF1, SFSWAP, DMAC2, ROBO3

Column: ADVS-12-2416323-s001.xlsx-A5SS-geneSymbol
Genes (161): BTAF1, TRIT1, ERCC3, ITPRID2, SSR2, BUD23, GET1, RSRP1, PANK2, TSPAN17, NELFCD, ZZEF1, MSTO1, OSBPL3, PUS7, KAT2A, MRPS11, CD46, XPO1, ABHD3, IRF3, SERHL2, USP9X, GOLGB1, SLC25A3, CCNL1, RPL7L1, ZDHHC14, SF3B1, ZNF101, TMEM126B, ZNF692, BIRC6, FKBP10, RETSAT, CENATAC, DMAC2, STARD3, DNAJC19, HDHD2, MGAT4B, NSMCE2, MIGA2, CFL2, SNX14, POLR2G, PLOD3, CASP8, FBXW5, CCNT2, NUP62, SLC12A4, RPL10A, COA1, ZNF7, EIF2B5, ALG13, TRMT1, NCBP3, NOP56, RPL13A, SLC37A4, BSCL2, ILKAP, HSCB, DCUN1D4, ROBO3, GRHPR, LIAS, CTIF, ZNF232, FNTA, KLHDC4, DBF4, AP4M1, FBXO38, L3MBTL2, WDR26, SLC52A2, HMBS, BCS1L, SREBF1, CARD19, LARP7, BLVRB, SH3TC2, RCC1, RPS25, RPP30, MATR3, PFKM, RAD51AP1, RPL30, HP1BP3, PNISR, ATP6AP1, NSD2, NDUFV1, RBM3, MED23, TLE3, FANCI, RIOK3, TRMT2B, HEMK1, HEXA, ANKRD54, PABPC4, C18orf21, HSD17B7, CHD1L, NT5C, PLAU, SPG7, GORASP1, ENTPD5, NDUFS8, ZNF160, WDR83, PTPN4, HPS1, BCL2L12, QTRT2, ZNHIT1, CEP295, SNRNP70, TROAP, FAHD2B, USP16, SFSWAP, CDK5RAP3, PSMC3IP, WTAP, PNPO, RPL41, NTMT1, RHOC, CDK11A, ZSCAN26, TRPM4, SMARCC2, PPIE, SETD2, TLE2, HMGN1, LIG1, GIT2, TIA1, CCDC14, TMEM9, ACAD9, ZNF461, STRN4, MTO1, THOC2, SUV39H2, TRNT1, WDR4, CMTR1, TM7SF2, PI4KA

Column: ADVS-12-2416323-s001.xlsx-MXE-GeneID
Genes (56): RBMS2, MYO10, DGUOK, IFNAR2-IL10RB, KIF13A, CD320, TTC13, IRF3, MCUR1, HNRNPH1, CLDN11, RNF138, LRR1, SLC38A9, RPL10A, NOP56, DENND5B, SLC25A36, EI24, ALKBH6, CHEK2, TROAP, KIF23, POLR2G, SPTLC1, NDUFA10, STRN3, EIF4A2, RNPEP, SPG7, VMP1, TMX2, PRKRA, ANXA2, ZMYM2, COA8, RNF14, CEP78, ST7L, CLCN2, NUDT5, IL4R, OXSR1, CDC123, GIT2, TRA2A, TBCD, HNRNPC, VPS33B, STYXL1, MYO19, SEC61A2, RAD51D, PXN, PUS7, DTYMK

Column: ADVS-12-2416323-s001.xlsx-MXE-geneSymbol
Genes (56): SLC38A9, IRF3, MYO19, TRA2A, HNRNPH1, RNPEP, PRKRA, RBMS2, CHEK2, LRR1, NUDT5, GIT2, CEP78, STRN3, POLR2G, ANXA2, PXN, NDUFA10, TBCD, STYXL1, COA8, CDC123, RNF138, CLDN11, ZMYM2, EI24, MCUR1, RNF14, SPG7, CLCN2, SPTLC1, ST7L, DTYMK, TTC13, MYO10, SEC61A2, OXSR1, DENND5B, KIF23, DGUOK, ALKBH6, HNRNPC, TMX2, IL4R, CD320, VMP1, VPS33B, PUS7, TROAP, PMS2, NOP56, RPL10A, SLC25A36, KIF13A, RAD51D, EIF4A2

Column: ADVS-12-2416323-s001.xlsx-Mitosis_pathway-Unnamed_1
Genes (54): YTHDF2, BIRC6, HAUS5, KLHL21, CEP63, ZWINT, ERCC6L, FBXO5, BIRC5, JTB, KNTC1, HAUS4, USP16, VRK1, ANAPC7, CDK2, ANAPC1, WAPL, UBE2I, KLHL22, E4F1, CENPT, SGO1, SPAG5, KIF23, CIT, AURKB, CCNB1, ANAPC16, TACC3, PSRC1, CENPV, RNF8, NCAPG2, CCNK, CHEK2, CDC16, USP9X, NSMCE2, CDCA3, RCC1, PDS5A, DSN1, NEDD1, KMT5A, CHFR, TXNL4A, NEK9, MIS18BP1, ANAPC5, MIS12, NUMA1, HAUS8, SMC1A
